Paper: PMC6401612
Source: Rummagene, which extracts columns of genes from supplementary tables. Genes are given as human symbols even where the study used another organism, and not in the table's order.

Column: fendo-10-00111.nxml--Gene
Caption: HH has been described in several different syndromes (6) (**Table 2**)  Syndromic and metabolic causes of hyperinsulinaemic hypoglycaemiaIGF2/H19/CDKN1C/KCNQ1OT1NSD1NFIXGPC3DIS3L2KDM6ACDX2, IPF1KMT2DKDM6AHRASUSH1CCACNA1CINSRPMM2PMIhALG3PHOX2BFAHUCMACHD7
Genes (12): CACNA1C, CHD7, DIS3L2, FAH, GPC3, HRAS, INSR, KDM6A, PHOX2B, PMM2, UCMA, USH1C

Column: fendo-10-00111.nxml--Protein
Genes (7): CACNA1D, GCK, HADH, HK1, PGM1, PMM2, UCP2
